Paper: PMC12128959
Gene lists read by software from the paper's tables and supplementary files (Rummagene). Names were converted to human gene symbols, whatever the organism studied; row order is not kept.

Column: jciinsight-10-189330-s019.pdf-1-Gene
Genes (6): ARG1, ATF3, ATF4, CPT1A, HPRT1, IL10
